Gene lists read by software from the paper's tables and supplementary files (Rummagene). Names were converted to human gene symbols, whatever the organism studied; row order is not kept.

Genes (18): ACP3, CLU, AZGP1, CLDN18, CEACAM6, ASPN, CHGA, C7, APOBEC3B, CHI3L1, AGR2, ATP1B1, APOD, ACTG2, CDH17, CDH1, CA12, CEACAM5
Column: 12282_2025_1728_MOESM1_ESM.pdf-0-基因缩写

Genes (18): EPCAM, GREM1, GCG, HBB, COL11A1, DLK1, GJA1, FABP4, CXCL14, IGFBP2, CYP17A1, GPX3, GATA3, ID4, GPM6B, FABP1, GFAP, ESR1
Column: 12282_2025_1728_MOESM1_ESM.pdf-1-基因缩写

Genes (18): LUM, KLK2, MMP3, MGP, KRT14, KRT15, KRT13, ISL1, MMP1, KRT20, LGALS4, KRT19, MMP12, IGFBP7, KLK3, NKX3-1, MSMB, JCHAIN
Column: 12282_2025_1728_MOESM1_ESM.pdf-2-基因缩写

Genes (18): PI15, S100P, PCDH7, S100A2, POSTN, SCGB2A2, PLA2G2A, PIGR, RPS4Y1, PTN, RPS11, PEG3, S100A8, PCP4, NPTX2, PTGDS, NPY1R, PRRX1
Column: 12282_2025_1728_MOESM1_ESM.pdf-3-基因缩写

Genes (17): SERPINB3, TYRP1, SERPINA3, TG, TSPAN8, SULT2A1, SFTPB, SLC3A1, VEGFA, TM4SF4, SPP1, SFN, TACSTD2, SST, TH, SFRP1, SPINK1
Column: 12282_2025_1728_MOESM1_ESM.pdf-4-基因缩写

Genes (89): PI15, MSMB, CA12, IGFBP7, PTGDS, MMP1, FABP4, KLK2, CDH17, APOBEC3B, PCP4, TSPAN8, CLU, IGFBP2, ASPN, JCHAIN, CHGA, SFRP1, C7, PRRX1, RPS11, MMP3, ACTG2, MGP, ACP3, KLK3, PLA2G2A, NKX3-1, SST, GPX3, GJA1, LUM, APOD, TH, S100P, PIGR, VEGFA, S100A2, POSTN, TACSTD2, FABP1, CHI3L1, KRT14, TM4SF4, GPM6B, NPY1R, AGR2, GCG, SFN, DLK1, TG, TYRP1, LGALS4, CYP17A1, SERPINA3, CLDN18, S100A8, KRT15, SFTPB, SPP1, KRT13, ISL1, ESR1, KRT20, SERPINB3, AZGP1, CDH1, GREM1, NPTX2, KRT19, MMP12, CXCL14, GATA3, CEACAM6, SPINK1, PEG3, EPCAM, ATP1B1, SLC3A1, CEACAM5, PCDH7, HBB, RPS4Y1, COL11A1, SCGB2A2, SULT2A1, GFAP, PTN, ID4
Column: 12282_2025_1728_MOESM3_ESM.xlsx-R-081458-2708-XW-20231129-Gene

Paper: PMC12394298
